Paper: PMC3916636
Gene lists read by software from the paper's tables and supplementary files (Rummagene). Names were converted to human gene symbols, whatever the organism studied; row order is not kept.

Column: ijnrd-7-057.nxml--Gene
Caption: the coenzyme Q biosynthetic pathway identified thus far are associated with proteinuric glomerular disease (**Table 2**)  Nuclear genes encoding mitochondrial proteins associated with a kidney phenotypeCoenzyme Q10 biosynthesisPDSS2COQ2COQ6COQ9Mitochondrial protein translationSARS2MRPS22TSFMPosttranslational modification of mitochondrial proteinsXPNPEP3Respiratory chain assembly and functionBCS1LSURF1COX10TMEM70Mitochondrial DNA depletionMPV17C10orf2SUCLA2SUCLG1RRM2BDGUOK
Genes (17): BCS1L, COQ2, COQ6, COQ9, COX10, DGUOK, MPV17, MRPS22, PDSS2, RRM2B, SARS2, SUCLA2, SUCLG1, SURF1, TMEM70, TSFM, XPNPEP3
